Paper: PMC9219769
Gene lists read by software from the paper's tables and supplementary files (Rummagene). Names were converted to human gene symbols, whatever the organism studied; row order is not kept.

Column: biomedicines-10-01236.nxml--Gene
Caption: RT-qPCR was carried out as previously described [52] and summed up in **Table 2**  RT-qPCR parameters and list of primersIL-1βReverseIL-6TGF-βFGF2p50NFκBGFAPS100BGAPDH
Genes (5): FGF2 GAPDH GFAP IL6 S100B
